Paper: PMC7434482
Source: Rummagene, which extracts columns of genes from supplementary tables. Genes are given as human symbols even where the study used another organism, and not in the table's order.

Column: main.nxml--Code
Caption: anti-cancer drugs are developed by means of ionic gelation, emulsification and/or spray drying methods (**Table 3**)  Pulmonary chitosan carriers of drugs for the treatment of cancerF1F2F3F4F5F6F7F8F9F10
Genes (8): F3 F5 F9 F8 ATP5PF F7 F10 F2
